Paper: PMC10838953
Gene lists read by software from the paper's tables and supplementary files (Rummagene). Names were converted to human gene symbols, whatever the organism studied; row order is not kept.

Column: mmc2.pdf-0-Target
Genes (28): ACVRL1, ACVR2B, BLK, AKT1, MAP3K5, ACVR1B, MAP3K6, BMP2K, BMPR1A, ANKK1, COQ8A, ACVR1, ALK, AAK1, AKT3, AURKA, BMPR2, BRAF, BMX, ACVR2A, NUAK1, AURKB, COQ8B, AXL, BMPR1B, AURKC, ABL2, AKT2

Column: mmc2.pdf-1-Target
Genes (44): CSNK1D, CAMKK1, BRSK2, CAMK4, CSNK1A1, BRSK1, BTK, CAMK1G, CDK11B, CAMK2A, CHEK1, CDKL1, CDK3, CLK2, CLK1, CSNK1G1, CAMKK2, CSK, CDKL2, CSNK1A1L, CDKL5, CDK4, CDK9, CAMK1D, CAMK2G, CASK, CLK3, CLK4, CDK5, CDK13, CDK8, CAMK2B, CDKL3, CAMK1, CIT, PTK6, CSNK1E, CDK7, CSF1R, CDK2, CDK11A, CHEK2, BUB1, CAMK2D

Column: mmc2.pdf-2-Target
Genes (37): CSNK1G3, DAPK1, EPHA7, EPHA2, EPHB2, EGFR, DDR2, ERBB2, DAPK2, EPHA8, STK17A, EPHB3, EPHA6, CSNK2A1, DCLK3, CSNK1G2, EPHB1, EPHB6, EPHA5, DDR1, EPHA4, CSNK2A2, DYRK1A, EPHB4, EPHA1, MATK, CDC42BPG, EIF2AK1, DCLK2, STK17B, DCLK1, DMPK, DAPK3, ERBB3, EPHA3, DYRK2, DYRK1B

Column: mmc2.pdf-3-Target
Genes (35): MAPK7, FGFR4, MAPK3, FES, FGFR1, HUNK, FGR, GRK7, ERN1, MAPK15, HIPK3, GRK4, HIPK1, GAK, GSK3B, HIPK2, GRK1, GRK2, FLT4, HIPK4, FGFR2, HASPIN, FRK, FLT1, HCK, GSK3A, PTK2, FYN, FGFR3, FER, FLT3, GRK3, ERBB4, MAP4K1, MAPK1

Column: mmc2.pdf-4-Target
Genes (36): KIT, IRAK1, INSRR, MAPK10, MAP3K2, MAP4K3, IKBKE, LIMK1, LATS2, IKBKB, MAPK8, MAP3K13, IGF1R, MAP3K1, IRAK3, STK11, LIMK2, MAP4K2, MAP4K4, INSR, IRAK4, CILK1, LATS1, MAPK9, LYN, MAP3K3, LTK, MAP3K4, MAP3K15, ITK, STK10, LCK, MAK, CHUK, LRRK2, MAP4K5

Column: mmc2.pdf-5-Target
Genes (45): MERTK, MAP2K2, MTOR, MUSK, MYO3B, NEK10, CDC42BPA, MAST1, STK24, MAP3K11, MAP3K10, MYLK4, NEK2, STK26, MYLK2, NEK11, NEK1, MKNK2, MAPKAPK2, NEK4, STK38L, MST1, MAPKAPK5, MARK1, NEK3, CDC42BPB, MKNK1, MAP3K9, MAP2K3, MYO3A, MARK3, MAP2K5, MINK1, STK3, MYLK, MET, MARK2, MAP2K1, MAP2K6, NEK5, MAP2K4, MELK, MAP2K7, MST1R, MARK4

Column: mmc2.pdf-6-Target
Genes (33): NEK6, NEK7, PDPK1, PHKG1, CDK14, CDK16, PIK3CD, PIK3CB, NIM1K, PIK3C2G, PIKFYVE, CDK17, PAK4, PDGFRB, PAK1, PIM2, PI4KB, PAK6, PHKG2, PAK3, CDK15, PIM3, PDGFRA, PIM1, PIK3CA, PAK2, PIK3CG, PIK3C2B, CDK18, OSR1, NLK, NEK9, PAK5

Column: mmc2.pdf-7-Target
Genes (37): PTK2B, EIF2AK2, SIK3, ROS1, PIP4K2C, PLK4, RAF1, PLK2, RIPK4, PRKD3, PRKCD, PRKCE, PIP4K2B, RET, RIOK1, PRKCI, PKN1, PIP5K1A, PKN2, RIOK2, DSTYK, RIOK3, ROCK2, PRKD1, PRKCQ, PRKCH, ROCK1, RIPK2, PRKG2, PLK1, PKMYT1, PRKX, PIP5K1C, PRKG1, PRKD2, PLK3, RIPK1

Column: mmc2.pdf-8-Target
Genes (39): TESK1, RPS6KB1, TEC, SRPK2, SYK, SLK, STK16, NTRK1, NUAK2, SGK1, TNK2, TEK, SRC, TNIK, TBK1, TAOK3, TNNI3K, TGFBR1, NTRK2, SIK2, SGK3, SRMS, TLK2, STK35, TAOK1, SRPK3, SRPK1, TIE1, TLK1, TNK1, NTRK3, STK39, TAOK2, STK36, TGFBR2, SNRK, STK33, SGK2, SBK1

Column: mmc2.pdf-9-Target
Genes (25): WEE1, WNK3, MAP3K19, WNK4, WNK1, PIK3C3, STK32B, STK25, TTK, VRK2, TXK, TRPM6, WEE2, MAP3K20, TSSK1B, ULK2, STK32C, STK32A, ZAP70, ULK3, TYRO3, ULK1, WNK2, KDR, TSSK3
